Paper: PMC5190024
Source: Rummagene, which extracts columns of genes from supplementary tables. Genes are given as human symbols even where the study used another organism, and not in the table's order.

Column: oncotarget-07-43295.nxml--mRNA
Caption: remodeling of stromal architecture, the expression of matrix metalloproteinases especially MMP3, MMP7, MMP9 and MMP**1**  Analysis of β-catenin target genes expression in melanoma cell pairsAXIN2BCL2CyclinD1c-MYCCD44DKK1E-cadherinFibronectinIL-6IL-8LEF1MITFMMP2MMP7MMP9PAX3p16SOX2SOX9SurvivinWIFWISP1WNT5AVEGFTCF4
Genes (17): AXIN2 BCL2 CCN4 CD44 DKK1 IL6 LEF1 MITF MMP2 MMP7 MMP9 PAX3 SOX2 SOX9 TCF4 VEGFA WNT5A
